Paper: PMC4048021
Source: Rummagene, which extracts columns of genes from supplementary tables. Genes are given as human symbols even where the study used another organism, and not in the table's order.

Column: v1.xml-Table_1-Gene_Symbol
Genes (16): KMT2C, RB1, BAP1, TP53, APC, JAK1, PALB2, MEN1, SMAD4, PTEN, GNAS, ATM, BRCA2, ARID1A, RNF43, BRAF
